Paper: PMC12599728
Gene lists read by software from the paper's tables and supplementary files (Rummagene). Names were converted to human gene symbols, whatever the organism studied; row order is not kept.

Column: medi-104-e45574.nxml-Table_1-Gene
Genes (5): GRIK4, SUGCT, ADRA1B, RAB38, AXIN1
